Paper: PMC9348691
Gene lists read by software from the paper's tables and supplementary files (Rummagene). Names were converted to human gene symbols, whatever the organism studied; row order is not kept.

Column: ppat.1010723.s010.xlsx-DEGall-Unnamed_0
Caption: distinct transcriptional profiles of CD101+ Tregs as compared to CD101- Tregs (Fig 1F and **S1 File**)  All statistically significant differentially expressed genes between CD101- and CD101+ Tregs by scRNAseq.(XLSX)  Click here for additional data file
Genes (375): ACBD5 ACOT7 ACOXL ACTG1 ADA2 ADAM9 ADCY3 ADPRH ADRB1 AFF3 AHNAK AHR AIRE AKAP5 ALDH9A1 ALOX5AP ANG ANXA2 ANXA5 AP1S2 APOBEC3B APOBEC3C APOBEC3F APOL2 ARHGAP17 ARHGAP31 ARHGEF1 ARHGEF7 ARID3B ARL3 ARL6IP6 ARPC1B ARRB1 ARRDC2 ATP2B1 ATP2B4 ATXN7L1 B2M BACE2 BATF BBLN BIK BRPF1 BTG1 C12orf75 CA6 CA8 CACNB3 CALHM2 CALM1 CAPG CAPN12 CAPN2 CAPZB CARHSP1 CASP7 CAST CCDC167 CCDC22 CCDC71L CCND2 CCR10 CCR4 CCR6 CCR7 CCR8 CD101 CD109 CD200R1L CD52 CD58 CD74 CD82 CD9 CDC42BPB CEBPA CENPM CEP164 CGA CHD7 CHDH CHPT1 CLDND1 CLEC4A CLIC1 CLIC4 CMTM7 CNTNAP1 CORO2A CRIP1 CRIP2 CSF1 CSF2RB CST3 CTNNA1 CXCR6 CYFIP1 CYSLTR2 CYSTM1 DAAM1 DBI DCTN2 DHRS3 DHRS7 DIPK2A DMTN DNMBP DOCK5 DOK2 DPEP2 DPP4 DPYSL2 DTX2 DUSP4 DYNLL1 DYNLRB1 E2F2 EEF1A1 EEF1G EHD4 EIF4EBP1 ELOVL5 EMB EMP3 EPHB6 ERN1 ESYT3 EXOC6B EZH2 FABP5 FAM110C FAR2 FKBP1A FLNA FLOT1 FMO5 FN1 FOXP1 FOXP3 FUT7 FXYD1 FXYD5 GAL3ST4 GALNT3 GAPDH GAS7 GATA3 GGT1 GIMAP7 GLIPR2 GLUL GNAI2 GNB1 GPR68 GRK3 GSN GSTM4 GTF2H5 HDAC9 HMGB2 HPCAL1 HRH2 HSPA1A HSPA2 ICAM1 ID3 IFI27L2 IFNAR2 IFNGR1 IGFLR1 IKZF4 IL12RB2 IL18R1 IL21R IL2RA IL33R IQGAP1 IQGAP2 ISG20 ITGA4 ITGB1 ITGB1BP1 ITGB7 JAKMIP1 JAML KCNMB4 KIF1B KLF10 KLF6 KLF8 LANCL3 LAT2 LDHA LGALS1 LGALS3 LIME1 LIMS1 LMNA LPAR6 LRRC1 LRRFIP1 LRRFIP2 LSP1 LY6E MAP4 MATK MEGF9 MFHAS1 MGST2 MIIP MKI67 MMP25 MTSS1 MTURN MUC12 MX2 MXD4 MYO1F MYO1G NAA15 NAGA NCALD NEDD4L NIBAN1 NIBAN2 NMT2 NOG NRIP1 NTNG2 PAK3 PARVB PBXIP1 PDE4A PDE7B PDLIM1 PFKL PFKP PFN1 PGAP1 PGGHG PGM2L1 PHACTR2 PHLDA1 PIK3R5 PITPNC1 PLCD1 PLEC PLEKHH3 PLOD3 PLP2 PPP2R5D PRDM1 PRKAR1A PRRT2 PRSS57 PSMA7 PTGDR2 PTGS1 PTPN7 PTTG1 PYCARD PYGL RAB27A RAB37 RABAC1 RALGDS RAP1GAP2 RASGRF2 RASGRP2 RASGRP4 RDH12 RFLNB RGS9 RIPOR2 RPL10A RPL13 RPL14 RPL19 RPL27A RPL3 RPL32 RPL5 RPL7A RPL8 RPL9 RPLP2 RPS13 RPS14 RPS2 RPS27A RTN4R S100A10 S100A11 S100A4 S100A6 SAMHD1 SATB1 SCML4 SCN2A SDCBP SEC11A SEL1L3 SELL SERPINB1 SERPINB8 SFRP5 SGMS1 SH3BGRL3 SH3BP2 SH3RF2 SKAP2 SLA2 SLC25A24 SLC29A1 SLC35D2 SLC66A3 SLC9A9 SLCO3A1 SLCO4C1 SMC6 SMIM29 SMTN SNX14 SNX9 SPINT2 SPNS3 SPSB1 SRGAP2 SSH2 STAC STK39 STX7 SUMO1 SVBP SYNE2 SYNGR2 TAGLN2 TBXA2R TCF7 TES TESPA1 TGFBR2 TIGIT TINAGL1 TLNRD1 TM2D2 TMEM154 TMEM63A TMEM71 TMSB10 TNFRSF10B TNFRSF18 TNFRSF4 TOX TPH1 TPM4 TPPP TRAF3IP2 TRIM45 TRIOBP TSPAN32 TSPO TTC39C TTLL7 TTYH3 TXN VIM VIPR1 VIPR2 VOPP1 WBP2NL ZBP1 ZC2HC1A ZNF365 ZYX
